Gene lists read by software from the paper's tables and supplementary files (Rummagene). Names were converted to human gene symbols, whatever the organism studied; row order is not kept.

Genes (21): JMJD1C, MDM4, TXNIP, FAM76B, STXBP4, POLR2B, FANCA, SUB1, TMEM151A, CTSF, BCL11A, FOXP1, FTO, MLLT10, MAD1L1, ESR1, TET2, ZBTB38, PIP4K2A, NIM1K, CDKAL1
Column: 41043_2025_1059_MOESM1_ESM.xlsx-Table_S4-Unnamed_5

Genes (17): FOXP1, TET2, ZBTB38, JMJD1C, RIN1, POLR2B, TXNIP, TMEM151A, SPEF2, FTO, MLLT10, MAD1L1, SUB1, PIP4K2A, STXBP4, CDKAL1, ZDHHC5
Column: 41043_2025_1059_MOESM1_ESM.xlsx-Table_S5-Unnamed_5

Genes (25): LRRN2, CARMIL1, SIPA1L1, MYO1C, DPP6, MLLT10, DPYD, JMJD1C, ZIC1, LY6H, OR10G3, HSD17B12, APOE, SEMA6D, CHST10, MAD1L1, NPC1, CTBP2, BARHL2, NEGR1, CHCHD3, ADD1, PTPRF, BCL11A, RGS7
Column: 41043_2025_1059_MOESM1_ESM.xlsx-Table_S7-Unnamed_5; 41043_2025_1059_MOESM1_ESM.xlsx-Table_S8-Unnamed_5; 41043_2025_1059_MOESM1_ESM.xlsx-Table_S9-Unnamed_5

Paper: PMC12400723
